Gene lists read by software from the paper's tables and supplementary files (Rummagene). Names were converted to human gene symbols, whatever the organism studied; row order is not kept.

Genes (14): ITGAE CD69 CD4 TNFRSF18 NT5E CD19 FCGR1A IL7R KIT CD24 PTPRC CD44 SELL MRC1
Column: v1.xml--Marker

Paper: PMC11568918
